Paper: PMC8090989
Source: Rummagene, which extracts columns of genes from supplementary tables. Genes are given as human symbols even where the study used another organism, and not in the table's order.

Column: mmc4.xlsx-crispr_genes-Zharko_Daniloski_et_al_Cell_2020
Caption: See also Figure S2 and Tables S2, **S3**  Table S3. shM3_vs_NTC(human)_RNA-seq, related to Figures 2 and 3
Genes (33): BRPF1, MMP12, TMPRSS4, SIGMAR1, ARID1A, DRD2, CCDC22, TMPRSS2, CXCL5, LDB1, SMARCA4, HNRNPC, TRIM4, NRP1, PRKCA, TRAF3, ACE2, DYRK1A, CTSL, SMAD4, CREBBP, RAD54L2, JMJD6, DPF2, AXIN1, SNX27, VPS35, SMARCE1, NPC1, RAB7A, FBXO27, HMGB1, SH3YL1
